Paper: PMC10560299 (part 1 of 2)
Gene lists read by software from the paper's tables and supplementary files (Rummagene). Names were converted to human gene symbols, whatever the organism studied; row order is not kept.

Column: 41467_2023_41984_MOESM6_ESM.csv--Gene_ID
Caption: size (with 98.5% of effects in the same direction, Fig. 1d and Supplementary Data **3**)  Supplementary Data 3
Genes (1928): FRA10AC1, LYNX1, TAF1B, FAM107A, CFAP107, SPSB2, KLHDC9, PI4KA, TDRD5, SERHL2, NDUFA10, TAB2, SRA1, ADHFE1, NOC2L, ZNF90, PPID, FAAP20, POLE, AKAP3, WFDC10B, MYOM3, DCTD, SUCLG2, PRELID3A, EIF3F, DRC5, MLLT11, SEC61G, RFC4, BCHE, BSCL2, SLC9D1, HDLBP, AMIGO1, ARHGEF35, PEX7, ZNF385A, GSTCD, SIRT5, PCDHB12, CD53, GJB6, JOSD1, ZNF208, SLC23A1, LRRC43, WNK2, MIIP, KRT80, MCM8, KDM5B, SAP25, ZNF738, PACSIN3, CCDC91, LEKR1, DNAJC3, ASTE1, HSD17B14, ZNF519, NUDCD3, TMEM8B, ADGRB1, GUF1, CTSA, RMC1, DPP7, RWDD3, KLHDC8B, CPSF3, CYP3A7, STARD10, NME6, RPN1, MCF2L2, THNSL2, CENPS, TMEM209, SCARB2, SUSD2, LYPD6B, CEACAM7, DIP2A, PHYHD1, INPP5F, NDUFC1, AGT, SELENOK, GALNT10, UFSP1, FANK1, ARHGEF26, GATAD1, EOGT, PARP14, GRIK2, HHATL, LNP1, PPP1R37, LTF, CDC42BPA, INAVA, CDC7, LRRC27, TAMM41, NUP107, ATG7, TIFA, CBR4, MOCS2, MAP1B, PSEN2, KLC3, ACTR3C, TAPBPL, CGN, SLC9A3, LYPD5, TBC1D14, PRDM15, CLXN, C19orf18, SCCPDH, SHISA5, ANO2, KIAA0825, TRMT2A, RPF1, AMPH, MXD3, OR52N4, CORO2A, DPM2, CYP2D6, HACD4, ARL6IP5, PLOD2, LRFN4, BCKDHB, TSEN2, UBE3B, WASHC3, GPD1L, BTBD19, ADRA2C, EDDM13, NUDT6, GNPAT, ADAM22, ZNF639, ZNF514, XRCC2, RNF212, ADPRHL1, SMIM20, TSPYL5, DOP1B, NAAA, AP1S1, TNKS2, SLC30A10, SLC26A1, RPL7L1, TOGARAM2, ASNSD1, PLA2G12A, RILPL2, MUSK, TSEN15, DOLK, UQCR10, PRELID1, TOMM40L, RPS23, SCAP, CABIN1, GMPR, ACTMAP, CEACAM21, SACK1C, MMACHC, CLIC6, TPGS2, PLAC9, COMTD1, MIPEP, MAP3K20, IK, DDOST, PYURF, ANAPC13, STK17B, RPL8, DPH7, GPR63, SLC46A3, RPL36, CZIB, CCZ1B, SLC25A3, HDHD5, NT5DC2, GPRIN1, GPR17, LINGO4, SH3YL1, RBM11, FIGN, STAB2, KCNC3, VANGL1, RIMBP2, INO80B, UFSP2, VMA22, RPS26, PICK1, UMAD1, TMEM38A, EEF1E1, KLK1, RNF187, LOC122539214, PABPC4, LCE1E, C3orf38, HAAO, TADA1, COL28A1, NME7, TCN2, MTFR1L, SRP72, UPF3A, SNX32, CALML6, AKR1C1, POMT1, HYI, INSYN2A, PPA1, RASGRP3, LPCAT1, ZNF197, FAM124B, GTPBP10, TEAD3, LRP5, DDX55, ATRNL1, MDH1, CTNNAL1, CNKSR1, ERGIC2, CAPS2, PSG5, WFDC3, SLC12A5, ACP6, XXYLT1, IL2RB, PGM1, DARS1, NUP54, PTAFR, ZNF623, ACOT13, DGKQ, COX4I2, SLC25A51, GPR35, RPUSD3, ZNF660, CRHBP, SH3GLB2, TRIM58, SDK1, PEDS1, PRDX1, BBLN, NFU1, MRS2, PAK4, FAM228B, TRIM23, LAMB1, ZNF266, GDA, GPAA1, PNKD, UGT2B7, ANAPC4, SYN2, CBR1, RPL29, VAMP1, KIZ, PYGB, DKK3, DNAH7, SERAC1, MOV10L1, ANGPTL5, STEAP4, IFIT5, BTRC, CLDN3, TGOLN2, NHERF4, C20orf203, TGM2, ZNF506, GEN1, CRYZ, ZNF600, SUSD1, RPA2, DISC1, DYNLT2B, MARCO, C1QTNF9B, ADAT2, CFAP57, ART5, EMC2, PGD, CATSPERG, ZWINT, MPDZ, NUDT2, CST3, BNIP1, FAM89A, ABHD6, PROSER3, FMO4, MFAP2, TRMT44, NELFCD, FPGT, PAQR6, CAPZA3, CFAP418, RPS6KC1, PDCD6IP, ZNF124, ITPA, TMC2, MVB12A, ATXN10, SUN2, UCP2, MIMS2, EEFSEC, NTN5, PSCA, NAALAD2, BTF3, ACCS, CTSB, MOSPD3, NSUN7, SPATC1L, CLTCL1, UIMC1, CSAD, RCSD1, LCE1D, ERAP2, BICD1, DNAJB12, ACBD7, SEPTIN8, PARP12, OVCH2, ADTRP, SPATA2, BTBD9, SLC35A3, SPATA1, LRPAP1, RPS8, C1GALT1, ATG4D, RALGPS2, EIF4B, SERPINC1, SERPINB5, DMBT1, SLC2A8, PPDPFL, CPS1, ZNF677, HACL2, BORCS5, KIF25, ALG11, NAPRT, SDSL, CYBRD1, ASCC3, FIBCD1, TMEM225B, MAT1A, CNTN2, MRE11, CACUL1, ZNF285, TEX261, AOAH, MTMR3, AAMDC, SCN3A, CCDC30, ASAH2B, TRIM66, ZBTB32, UGDH, BLVRA, ZNF337, PRRT4, PLTP, S100B, ABCC8, ARHGAP45, KCNMB3, GRTP1, ZNF709, TMEM129, TFIP11, PARP15, CSE1L, CENPQ, TMEM91, DPF1, NOS1, MAP3K11, KANSL2, CRYAB, PSAT1, ATP5MC2, TRIM73, SHLD1, COA1, ZNF559, ARHGAP1, MANBAL, UQCRH, NYAP1, LRRC8E, FBXO7, UBQLNL, RETREG1, NDNF, PCDHB7, ZFAND2A, PP2D1, SYT13, STMP1, POU2F3, ARIH2, FGD3, LENG8, HNRNPA1L2, DDRGK1, P2RX6, MAP3K10, PSG4, EML3, POFUT3, HPS5, FAM229B, AP3S1, PDCD6, FAM25A, ALDH2, LACTB2, CLDN8, TRAPPC4, C1orf159, PTPRD, TPRA1, SPTLC1, CRELD1, STXBP3, NELL1, ABCF3, ADGRE2, SLPI, PXDN, FOXRED1, DUSP18, DLX6, LIMCH1, GLYATL2, GCDH, FOLH1, MSH3, DDAH1, NFASC, UBXN4, ERCC3, GCC2, PHLDB3, CACNA1C, CTNNBIP1, CLEC12A, ZC3H3, MLXIPL, LURAP1, ELP3, GRIP2, UBE2E2, NHLRC1, HINFP, SIRPB2, SF3B2, YBEY, CPSF1, ZNF502, TSLP, LTBR, ADAM23, A1BG, SH2D4A, LGALS7B, ARHGEF25, GPX7, ANKRD22, GLIPR1L2, NUDT5, DDX25, FAM228A, PPIA, ZNF571, FOXN4, TIMM44, CYP4F11, NDUFB5, PELO, TMEM51, ABHD11, WDR97, CKAP2, C12orf60, EHHADH, TTC3, NOC3L, FGFR4, VWDE, SLC41A3, RMDN1, ULBP2, ARSA, WRAP73, CRYBG2, BTNL9, AMACR, MRGBP, CYB5R2, WDR18, COMT, PILRB, MASTL, LONRF2, SMTNL1, TP53BP2, GAR1, OOEP, C1orf226, FBXO27, ARG1, SNRPD2, GSTA1, EEF1AKMT3, GPR15LG, PEX5, EPHX2, RPL9, LSG1, PPP2R2C, NACAD, ERAP1, PRMT6, ACTR5, ZNF577, NDUFS5, TMEM230, ACER2, PCYOX1L, GAS6, KCNJ11, ERMARD, FAM240C, HMGXB3, ZFP69, HCAR3, COX6B1, PTGR3, ATN1, HDAC11, ZSCAN21, BRK1, ATRAID, TAS2R4, GGH, DNAAF10, UGT3A2, PLAC8L1, MAF1, SMIM8, SFTPD, NKTR, MGAT1, KDF1, SZT2, GSTM1, FCER1G, PNMA8A, TMEM126A, ARHGAP19, DYNC1I2, BDH2, MRPL20, HDAC10, MYO16, SNTB1, ZNF593, NFE2L3, GSTA4, ITIH4, HHIPL2, SMKR1, ECHDC3, SLC35G1, TRDMT1, VDAC2, EPG5, B3GALT5, C1orf115, CYB5R3, IL36B, NDST1, ACP2, CEBPZ, FCER2, ZIK1, TOR1A, GASK1A, GIMAP5, IFT88, MAN1A2, CIMAP2, ST14, ZNF33A, PANK2, ZNF501, ASS1, POLR1B, INTS8, KRR1, TTLL12, PDLIM4, NUDT12, TP53INP1, RAET1E, SYCE3, SNCB, ITGB3BP, DPYD, TSSK6, ZNF155, MEGF9, GRK4, CAPN10, ZNF528, WARS2, CBX6, CC2D1B, NDUFV1, MATCAP2, PPIL2, GPR27, ZNF436, WRN, BLOC1S2, ARLN, C6orf163, CCKBR, GLYCTK, C8orf33, DRC8, HSDL2, SMAGP, AGAP4, PABPC1L, THOC5, SLC1A6, IL11RA, CHEK1, CCDC174, CAMLG, AURKC, GET1, LARS1, FAIM, NBPF3, STX17, SACK1D, MDGA1, BCKDHA, ZNF211, SLC35E4, MAP1S, ODF2L, TMPRSS4, SNORC, IL18R1, SLC43A3, POMZP3, ALS2CL, TLL2, MRPL39, CLSTN3, CCT3, ACTR3, CEP63, LY6K, CAVIN3, RABL2A, PSMD13, MGST2, GPATCH1, SLC25A27, SNX7, SEMA6C, KCNS3, MAPRE1, GPNMB, LRP11, MRPL54, MTG1, C1orf56, UBE2QL1, C6orf52, PLA2G7, POGLUT3, FMOD, RHD, DNLZ, SLC16A9, ZNF107, FXYD5, MAB21L4, ING5, SAMD9L, SCN11A, PCGF3, METTL18, TOX2, TSHZ2, MYRFL, NCR3LG1, BSG, NUDT13, GTF2H1, COQ5, WDR41, ERV3-1, GABRR1, STRN4, CDKN2D, NDUFS8, SSBP4, CLHC1, TULP3, PDPN, CBY1, SWAP70, SMARCAL1, WDR91, HINT1, NEB, SLC1A1, VPS29, POLM, ALDH8A1, EPM2A, SF3A3, ASIP, PEX11G, HELB, AMH, PLEKHB1, ZFP62, GPR157, MEX3A, CALML5, TYW1, NSA2, GNLY, SNCG, TULP4, MCM4, ANKRD24, IMMT, NDUFA12, APOBEC3B, LDB3, ERMAP, GM2A, BIN3, CRIPTO, NAPG, ADAMTS14, IGHMBP2, RPS16, RPL18A, ZNF71, SLC14A1, CABCOCO1, DNAH8, RPS6KB2, CCDC116, CYP2C19, GNAL, DMWD, RIC8A, ATAD3B, ZNF66, GSTA3, CAPN8, NMT2, KYAT3, PIERCE1, KHDC1, MOCOS, DCAF13, MTBP, PIGZ, ANKRD26, RPS11, ARFIP1, EIF4G3, SLK, NECAP2, PNLIPRP3, OPN4, GNL3, TMC4, IL36R, GNA15, FOXD4, DHX57, TIMM50, ABO, DENND2D, POLRMT, PARVG, NEIL2, LONP1, DTNBP1, CCNE1, PDE1A, N4BP2, ACADM, VXN, GCN1, NLN, FAM241A, NPHP4, B3GNT3, NEK11, TNFRSF11A, SLC35F5, SPATA6L, TWSG1, CLEC2D, TSPAN17, CASP8, TDRD3, PSMG1, GTF3A, FAM180B, COL24A1, LYG1, LDLRAP1, NNT, UBAC1, PRXL2A, UGGT2, VAMP5, SURF6, GRHPR, ZNF257, KRT73, FAM227A, ABCB8, FLACC1, CDC16, SNX27, SSH3, ATP6V1E2, DYNLT1, BCO2, HYAL1, TIE1, ZNF93, CABLES2, RPSA, TMEM117, NIPSNAP3A, LGALS7, CHST12, VAMP4, SEC11C, SLC26A8, DNAAF3, REELD1, CPNE1, CRNN, TMEM9, ESPNL, CLCA2, PPFIA1, SLC2A9, ARHGAP40, GINM1, URB1, GOLGA4, PRPF4, CTSF, SH3BGR, PAX8, RABGAP1, CIDEA, TSPAN4, ZNF181, LIPT1, ASB4, ANKRD50, THAP8, CASP7, TOMM34, TSKS, SLC27A5, UROD, PGLYRP4, ANAPC2, RAB31, ARSB, NTAQ1, TTLL11, SV2A, SAMM50, MUL1, TSPAN14, MTO1, LSMEM1, CCDC180, PRAM1, MARVELD1, WEE1, CRIPT, GGCX, KIF6, HSD17B12, RAET1G, BKGD, GPER1, BRI3, ZNF419, SRD5A3, EFEMP1, CDK2AP1, RBM44, ADAMTS3, GLMP, PTPRJ, MATN2, UROS, EBPL, SLC39A10, KCTD10, ITPRIPL1, IKZF5, ARL1, RPS13, C19orf33, TMEM61, DSCC1, PDE1B, RASEF, ASPHD2, SMU1, ZNF34, POU2AF3, CCDC167, CRYBB3, SFXN2, F7, EXOG, RNF185, VPREB3, L1TD1, CCT2, ERGIC1, EIF2A, LBH, CEBPG, RAB38, NAA35, CHST13, LPAR2, AGTRAP, ZNF793, ANKRD65, TXNL4A, ZDHHC4, RGS7BP, LRRC8B, PRPH2, TRIOBP, PCP2, ACP4, PSPH, SEC31B, NAXE, TUSC1, ZNF467, CYP4F12, OXGR1, MLC1, MMP27, PTGER3, ARMC2, SUOX, L3MBTL3, NDUFV3, COPG2, ALDH7A1, SMIM19, PIGX, MRPL34, SPDL1, NXPE3, SPIRE1, SLC66A1, MMUT, C1QTNF4, LAMTOR5, RPS14, AS3MT, SPDYE5, RASIP1, IQCB1, PYROXD1, WDR5B, DARS2, KIF16B, USP30, TMEM50A, CLK4, MTRF1L, NPC1, MRPL32, C20orf96, PSD4, SMPDL3A, TOP1MT, HPS1, CLDN23, SHLD2, NMRK1, LY86, TCP11, GALNT3, OR7D2, PPDPF, EDEM2, KLRC1, IER3IP1, GRID1, DRC2, IRF5, STEAP2, GSDMD, ACADSB, ATP7B, BTNL8, SPRR2B, CRYBG1, AP1B1, OAF, AASDH, MARCHF4, DCBLD2, RITA1, MVB12B, BHMT2, IGFLR1, GLB1L3, PPWD1, SLC51A, OR7A5, ABHD3, ZNF454, TMPRSS13, CRBN, MRI1, MTMR12, RNASET2, PCCB, SULT1C2, DSCAML1, ATP6V0E2, TMTC4, NUDT8, ZMAT2, ZNF772, CHKB, C6orf62, DHFR, CGREF1, ZFP64, MLIP, IL1A, THG1L, RSRC1, ZMYND12, CD244, METTL2B, DGCR6L, TSTD1, KLHL17, SUMF1, POLR1D, CAND1, RRP15, CALHM2, PLEKHF1, OXR1, NAP1L4, NCLN, SAAL1, STEAP3, SLC25A41, MYO5B, MCCC2, ACSS1, SLC22A5, GSTM3, TMEM223, LRRC20, ACAT1, PGPEP1, PTTG1IP, OCEL1, FAM53A, IL17RC, SCGB2A1, BET1L, INVS, CPN2, SLCO1C1, RNF7, PTPN6, DPH3, MAP3K4, MPZL3, GIGYF1, PSMD5, DLG5, PLGLB1, PCM1, LOC441239, CPLX1, TIPRL, NR2F6, AMDHD1, SPRR2E, ALPL, MED28, ASCC1, GFM1, ADH4, TOMM7, DMTN, DDTL, CCDC82, CLUL1, MOB2, ZNF417, KCNJ13, RIBC2, HACE1, RP1L1, EFHB, CAPG, SNX16, PLA2G5, IL17D, STIM2, TMEM216, CCN6, TPD52, CD1E, APOE, PHOSPHO2, CACNB4, NSUN2, LRP12, MRPL18, CEP57, PSTK, SLC16A1, TRIM7, SFI1, TRIM4, ESPN, RALGPS1, EEF1A2, MST1R, P2RY14, SURF1, WNT7B, HORMAD1, ARHGEF19, ZNF223, YTHDC2, TTC9C, MCFD2, ZNHIT6, ALDH5A1, APBB1IP, ANKEF1, HSD17B13, WASHC4, METTL27, PEBP1, C1orf174, TRIT1, MARCHF2, ATF4, ENTPD6, CLDN16, DRC12, FUT2, GOLIM4, DDX11, WFS1, BEND6, KLKB1, TSPAN13, SGSM1, ATP8A1, ASL, ATIC, TDRD6, NCF2, OSBPL5, ZNF304, PGLYRP3, MAP3K21, ZNF492, GMPPB, FAM221A, CCT5, CCN3, FAM53B, FAS, FBLL1, USP53, PAAF1, LRGUK, OSCP1, FSTL4, SH2D3A, ABHD10, SLC38A4, CWF19L1, ERCC6L2, ARHGEF16, PMS1, IL1RN, HDGF, MORN4, UQCC1, PAPSS1, PCSK4, C5orf34, SEC16A, RPL28, MFF, DRAM2, CIAO1, TBC1D20, RNF123, SLC12A9, TMEM127, INCENP, ROM1, NUDT19, DDX17, LRRFIP2, TRIP10, GPLD1, MTHFR, PIGP, ACKR4, PSMG2, PHLDA3, LTAP1, RASAL1, MAPK13, GRAMD4, WDSUB1, NPAS2, ST13, ANKRD10, PLAAT1, AK4, LMO1, BBS1, ANKLE1, FMO1, PINLYP, ZNF177, HMGN2, TONSL, SFXN4, GEMIN7, DYNC1LI1, BLK, INKA1, AP1M1, RFX8, OR7C1, DUS3L, ZNG1A, TYW2, BEST4, CFAP144, TMEM52, FIS1, FTCDNL1, DENND4B, CPXM1, CIMAP1B, DBNL, CSTA, ZNF175, ZNF497, ECRG4, FOLR3, PRKCD, PFN2, QRSL1, NOL9, ARHGAP33, SIRT4, BORCS8, SLC25A34, DUSP19, AMT, PACC1, FKBP1B, POLB, SIGLEC16, SERINC3, CD151, MCM3AP, MUCL1, NLRX1, MRPL21, RHCE, IKBIP, SLC44A2, IMPA2, VEZT, GSDMC, CRELD2, ST7L, MRPS33, KCNK6, SKP2, TRPC6, GSTM4, LSM7, ZNF273, POLI, WBP2NL, WDR31, GDF9, CROCC, AGA, ZNF100, APTX, LYST, MRPS9, AADAT, ITPKC, ATP1A4, TBC1D9B, GSTT2B, D2HGDH, RNASEH2C, RPA3, ABLIM2, MFN1, GLO1, SEMA4A, KLHL12, PDE8B, PIAS3, SLC13A4, SNX19, CNTN1, GIMAP8, VN1R1, RBM19, TMPRSS7, METTL6, TCEA3, CPT1B, LRWD1, RASA4, SMYD3, REV1, RPRD1A, RCBTB1, MACROH2A2, FAAP24, NME8, FAM174C, PIK3C3, DOP1A, HYAL3, VPS41, MED19, FGFBP2, PILRA, ANKRD35, UBXN2B, CDK11A, SLC44A3, PTPA, WDR6, SLC36A1, TF, IFT46, ITGA7, SIRAL2, MAN1B1, GP6, PKDREJ, LUZP2, CHCHD2, ZNF429, SRPRB, MED25, PTPN12, NUTM2A, DNAJC22, FHL3, FAM114A1, COLEC11, IL1R2, PNLDC1, C12orf43, SMG9, PIGO, CARD8, NCK2, RAB29, STAT4, KCTD21, SLC67A1, ADAP1, DRC9, RPN2, MROH7, XRRA1, TMX4, KATNAL2, MICOS10, STING1, GSTM5, PTPN7, SHB, XPNPEP3, SLC25A24, FUBP1, RPS5, DNTTIP1, CNTLN, DMRTA1, MRPL14, PPT1, CLDN15, UBE2F, AK9, MMP24, FKRP, PEX6, DSTYK, PMM1, ARHGEF5, SLC22A15, LDHC, PTGR1, FIGNL1, BCR, SERINC2, DBX2, SUMF2, AP4M1, DOCK3, TTC32, OR5K2, PREP, FAM167A, SARS2, GRK7, ACHE, ENTR1, WDR62, FHIP2B, ADAM19, VPS13A, MANBA, ARAP1, PIGN, SLC71A2, ANLN, LYLDT1, MAN2B2, EIF6, TRMO, POGZ, SUPT3H, LAMP3, UBXN11, AK1, IRAK1BP1, HAL, LCLAT1, COA6, DNAJC15, SYNGR1, LRIT3, TLR2, DNAH5, CDHR4, CBR3, YWHAB, WASF3, NCKIPSD, AHI1, CCDC125, MRPL48, AGR2, FANCF, SLC29A3, PNPLA7, TLE6, RARRES1, MRPL43, ZNF713, CNIH4, IFT27, SSC5D, INSIG2, PLXNB1, MERTK, PLGRKT, PTPRF, MRPL19, IFNLR1, LRRC23, IL1B, PASK, TMEM176B, HS2ST1, EEIG1, KLHDC7A, ANXA9, SLC44A5, ZNF529, NCAPD3, AFAP1, C19orf53, WDFY2, ZNF749, SCRN1, GNG10, PPIE, MYOF, PIH1D1, CFAP70, CLNS1A, PPARA, MSH2, ZNF143, CHAF1A, CAPS, RHOF, SMDT1, ZNF780A, MCOLN2, ZNF575, GNMT, PUS7L, IFNAR2, RGPD8, RMDN2, ADA2, STPG1, TCTN2, C9orf72, RAPSN, WFDC5, CISD2, SAXO6, ORMDL1, DMRT3, SCNN1D, TCERG1L, UNC93A, KIAA1143, CYP4X1, WNT16, TMEM80, SMARCA4, OBP2B, ZNF79, TOP3B, PRR12, SLC35A5, CYP4F2, INAFM1, TRIP6, RGS19, PPP1R3C, NAGA, EMB, SEPTIN5, PIWIL2, CST7, CEP192, OBSCN, SNTG2, ALDH16A1, FAM120B, FAM162A, MAP3K6, LY75, TPX2, NUTM2E, PBXIP1, HLCS, ANGEL2, CCDC15, CTSS, PCSK2, PDCL3, BORCS7, MYO1F, NRXN2, WWP1, IL18, TEKTIP1, ALS2, RIT1, APOB, PRR22, PPIL3, UPK1A, TMEM45B, RDH13, PITRM1, DBNDD2, ATG16L1, MYH14, TTL, MAPK8IP1, INPP5B, PGLS, FUCA1, CD81, EEF1AKMT2, SELENOW, ERP27, PTPN5, PAPSS2, LYZ, SLC43A1, HBS1L, PADI1, CLPTM1L, SLC22A3, SLC35C1, ZNF786, YEATS4, CRCP, NTPCR, CAPN9, PLAT, TMEM50B, SENP7, CENPU, RAI14, ULK4, ANKRD36, RPS28, U2AF1L4, CCT8, CCNO, TNNI1, CDH22, SMYD5, ERCC8, CD207, DHX15, CTSW, DEGS1, DOC2B, SIGLEC12, DPY19L1, PLEKHH2, RSPH3, SATB2, ST8SIA1, RRBP1, TTC12, STX2, CFAP44, RNF14, DMPK, TOR3A, B3GALT6, TMEM232, GSTT2, ZNF589, CYP4B1, GUCY2C, IMPA1, SLC1A7, DDB2, SNRNP70, RPP25L, ATRIP, NLRP2, PIDD1, MGST3, SLURP1, TTC13, DNA2, SEPTIN2, CDC26, MTPN, CEP85, YWHAZ, PLEKHA4, HIBCH, ZSCAN1, LCA5L, RAB2A, VPS11, TACC2, KRT2, STAP2, ZDHHC2, CDC42EP1, EMC1, ZNF554, LDAH, SETD9, GUSB, FASTKD4, CFAP91, SF3B5, TMEM217, ZMYM1, ZNF792, PLA2G4C, DTD1, CRHR2, XAB2, CSTB, MRPL42, TCP11L1, STK25, TDRKH, TCTN3, A4GNT, SIGLEC14, UBA3, AGAP5, ZNF215, ADAMTS13, PSMD2, TP53I3, RIF1, MAPRE3, PICALM, CLYBL, SPINK7, ABHD8, DRICH1, RAB3IP, PPFIA2, LUZP1, ABCB9, ATP6V1B1, ZYG11B, MARCHF6, PDCD10, FCGR3B, PHPT1, KRI1, JPH1, HELT, ZNF432, SLC39A4, CRYL1, ZNF586, H1-7, PFKL, NARS2, MAPK9, ABCA7, SOHLH1, LRRC69, ATG10, TNS2, CNDP2, DNAH6, MRPL36, MPHOSPH8, PFDN1, NOSIP, UVSSA, C1QL3, TFR2, RMND1, INTS5, SH3BP1, TMEM38B, ARHGEF39, PRRG2, RUFY4, BTC, C5orf63, FANCG, PIK3CD, IL17RA, UBA7, C1QL4, TMEM170B, STYXL1, HMBS, NDUFA3, CLTB, TMEM18, LARS2, ECI2, POLR2L, SYK, FAAH, LYPD3, MS4A14, CHPT1, IQCN, EEF1G, TYMP, RET, SVBP, CA3, ADAM32, ZXDC, PYROXD2, ARHGEF7, ZDHHC21, CCDC134, CFAP410, OPRL1, PCDHB10, KLC2, UPK3B, CARD19, CRACDL, NCAM1, FBXW8, TM6SF2, GDI2, ZNF567, PCDHB8, SLC25A30, FAM20B, OCIAD1, MAEA, AIRIM, PDHX, ZNF28, KLK10, TAS2R5, ZNF584, ZNF718, PEPD, TLR6, DAP, DPYSL4, ESPL1, MUC16, EXT2, CD72, COMMD2, TMEM147, ENTPD8, SPARCL1, KHK, FBXO45, PBLD, GNB3, PYCR2, APBB2

Column: 41467_2023_41984_MOESM7_ESM.xlsx-Psoriasis_Tsoi_et_al_2012-Locus; 41467_2023_41984_MOESM7_ESM.xlsx-Psoriasis_Tsoi_et_al_2012-Symbol
Caption: Using coloc**4**  Supplementary Data 4
Genes (7): ERAP2, MTMR9, CTSW, SPATA2, LCE3C, IFNLR1, SNX32

Column: 41467_2023_41984_MOESM7_ESM.xlsx-Eczema_Grosche_et_al_2021-Locus; 41467_2023_41984_MOESM7_ESM.xlsx-Eczema_Grosche_et_al_2021-Symbol
Caption: Using coloc**4**  Supplementary Data 4
Genes (7): SUOX, AHI1, EML3, RPS26, CTBS, PINLYP, PGLYRP4

Column: 41467_2023_41984_MOESM9_ESM.xlsx-SPITS_interactions-Ensembl_ID; 41467_2023_41984_MOESM9_ESM.xlsx-Treatment_group_interactions-Ensembl_ID; 41467_2023_41984_MOESM9_ESM.xlsx-PASI_score_interactions-Ensembl_ID; 41467_2023_41984_MOESM9_ESM.xlsx-IL17_score_interactions-Ensembl_ID; 41467_2023_41984_MOESM9_ESM.xlsx-KC_proportion_interactions-Ensembl_ID; and 3 more
Caption: at FDR < 0.05 when comparing SPITS positive to SPITS negative samples. We observed 11**6**  Supplementary Data 6
Genes (564): ZNF577, RGS19, WARS2, C1QTNF9B, ZNF436, CLEC12A, IVL, CFLAR, LILRB3, UPK1A, ZNF860, MRPL54, TADA1, TBC1D14, RPS14, ENPP3, LGALS2, FTCDNL1, MDGA1, RAD17, SPINK7, FUT2, GOLPH3L, ACTR3C, CNTN1, CCDC82, ZNF575, IQCB1, TRIOBP, IRF7, LIPK, EMB, PHLDA3, GAPDH, UNC93A, ZNF470, PLEKHA3, CTSW, ARG1, RPL28, IGHMBP2, WNT7B, MACROH2A2, FBLL1, GBP3, SRA1, CRIPTO, SMDT1, POMZP3, MAN1A2, RNF181, ERAP2, ULK4, GRK4, WSB2, ANAPC13, CHAT, MCOLN2, CABCOCO1, PNPLA7, CALML5, MAP3K10, PGLYRP3, TYW1B, EPHX2, U2AF1L4, TMEM230, OSCP1, WRAP73, ZNF85, SLC7A9, TTLL12, LY86, SMPD2, A4GNT, GPSM2, CLDN23, TOX2, NAP1L4, CCDC163, ADHFE1, MRPL32, LOC102723475, UBAC1, FAM162A, NPHP4, WNT16, LILRB2, APOBEC3B, DCAF13, EXOSC3, ANKRD35, TAS2R4, BORCS5, KRTAP5-5, PWP2, FHL3, ARHGAP40, DNAH8, RASIP1, MMP27, RPA2, METTL27, HACD4, ITGB3BP, LTF, SEMA4A, SEPTIN2, ZFAND2A, KHK, SERPINC1, MCM3AP, FOXRED1, SIRPB2, RBM6, PTGR3, PADI1, TIFA, DBNDD2, STYXL1, IFNLR1, TMEM80, CYP4F11, TCP11, GTF2H1, PCDHB16, ERV3-1, PRPF4, CPNE1, ZNF589, WFDC3, ATP23, ASPHD2, LDB3, PTTG1IP, NDNF, RPS16, PRXL2A, POLB, PRPH2, QRSL1, CYP4V2, XKR9, MRPL34, ZNF334, CCT8, ZNF561, GPX7, PDHB, LCE3C, TRAPPC12, NTAQ1, KLK10, C2CD4C, WDR18, LCE1D, SAAL1, NCKIPSD, RPL27A, LRIG2, D2HGDH, PTPN5, RPSA, CDK2AP1, GLO1, SURF1, TECR, QSOX1, PSG4, CRHR2, VAMP8, NEK11, MRPS18C, ZNF528, PIGP, LYPD5, OSCAR, XXYLT1, TULP3, MTMR12, VSIG10L2, SNX19, GRTP1, IL1R2, LGALS8, NUDT2, ICOSLG, APOB, PACSIN3, AK9, RMDN1, LENG8, GSDMC, HIBCH, MS4A14, GPNMB, SLCO1C1, ZNF718, LOC102724023, HYAL1, DDO, RNASET2, HORMAD1, SPATA6L, HSDL2, MARVELD2, KCNE1, TCP11L1, DMAC2, INPP5B, RPL9, LOC102724159, ZNG1A, ZNF480, FOXN4, GNPAT, CHST13, MAPRE1, MLC1, ING5, CATSPERZ, BTC, DDX11, AGT, CENPU, DOC2B, CD151, AFAP1, SVBP, DDIAS, SIRAL2, DOP1B, TYW1, C1QL3, MARCO, ZNF623, NME6, TMEM9, RPF2, ZNF737, ZNF266, COQ5, COX6C, ATP6V0E2, PRMT6, PSEN2, GRAMD4, HAL, PGLYRP4, MRPL19, TBC1D2, ESPNL, MBOAT7, LRRC8E, FIBCD1, TUBA1A, ACCS, KIAA0319, GIMAP8, TMEM38B, CFAP410, YBEY, RMND1, GPAA1, CLXN, ARHGEF35, MRPL23, ASB4, EEFSEC, NR2F6, HSD17B12, CDC16, VPS28, DEFB1, MSH3, VPREB3, MRS2, EIF3F, DBX2, APIP, MAML1, PPWD1, OSBPL2, TSPAN17, SIRPB1, TTC32, CANX, EML3, TCERG1L, CAMLG, TMEM61, GATD3, ARAP1, ZNF211, TRAPPC4, COA1, MAB21L4, KCNS3, PPIL3, POLRMT, TMEM52, ITPA, AP2A2, LIN7C, ZNF155, ZNF554, TMTC4, THRB, SMTNL1, RBFOX2, SPSB2, DSCC1, GNB3, CASP8, TMEM217, HSPA9, SLC35F5, SLC44A5, KLHL18, MYOF, MCM8, ZNF786, WDR62, GMPPB, GSTO2, NSUN2, ANKLE2, ATG16L1, SLPI, TRPV6, GRHPR, SSU72, PEX11G, TOMM7, PEX5, SPATA2, ZNF429, SPC25, AMIGO1, DRC8, UBE2E2, MTMR9, FAM174C, PI4KA, NELL1, TGOLN2, SETD9, STEAP4, CBS, PSCA, MTG1, COG5, DNAJC15, UGT2B7, DUS3L, OR7D2, ZNF749, PKDREJ, CPSF1, CYP4B1, ERP27, PSPH, CASP7, PLGRKT, DCUN1D1, SMIM10L1, RGPD8, SLC25A26, PSG9, SLC23A1, NCF2, EFHB, PRH1, INAVA, NELFB, C19orf33, LRRC27, APOBEC3G, TSPYL4, FAM107A, DRC2, CARS1, CDC42EP1, ABHD12, NSA2, IRF5, ORMDL1, ACADSB, PNMA8A, NMRK1, CRYZ, LDHC, TRIM8, ACP6, PHRF1, UROS, TUBGCP5, ANKRD65, PCGF3, SH3YL1, XPNPEP3, NUP43, GABRR1, SLC12A7, RPS26, IL37, PAX8, LSM7, MRGPRX3, RAET1G, IL36B, POLI, NDUFS5, PPP1R3C, LYNX1, THNSL2, BNIP1, PCDHB8, AURKC, TWSG1, ZNF593, PLD1, FBXO27, PEX6, SLC25A41, GRK7, SULT1C2, ZBTB32, LYLDT1, HELT, PEX7, RCBTB1, TRMT61B, TMX4, UVSSA, CYB5R2, CWF19L1, PILRB, SFXN4, BORCS7, ATG10, TMC4, CEP192, BKGD, TAS2R20, GGCX, CENPK, DMWD, BEND6, ENDOG, PPDPF, TMEM50B, ERMAP, RIDA, C20orf203, GTF2A1L, ZNF600, TSPO, EIF2A, ZNF559, PPP1R3B, NPC1, ST7L, ARSB, TLL2, NDUFV3, DPYSL4, TSEN34, PINLYP, ARHGEF5, GLB1L3, TRIM4, LRRC23, SUOX, MRE11, SIGLEC12, GSTM3, MRPL43, NTPCR, CBR3, EPHB6, BICD1, AGA, IMMT, MGP, TMEM128, CYP2D6, MGMT, LILRA6, LOC102724560, FCER1G, WDR6, CDC7, ARHGEF26, BEST4, NAPRT, GLIPR1L2, IL10RB, GSTT2, ZNF846, CRIPT, CTSB, TF, FIGNL1, HINFP, REELD1, TIMM10, WFS1, TYW2, RAET1E, LRRC61, LGALS7, INO80B, LGALS7B, LOC102724428, SYNPO2L, AHI1, NDUFA6, OR7A5, MYH14, MAT1A, TCEA3, OBSCN, SIGLEC16, NDUFV2, TRIM66, NDUFA10, SYT13, HMSD, PFKL, TRMT44, KRR1, CLDN15, TNNI1, CTBS, GPI, UTS2, XRRA1, SLC67A1, LONP1, TSKS, LY75, COPG2, SNX32, U2AF1, ATP6V1E2, LARS1, NBPF3, LRPAP1, GPR63, MRPL21, HYAL3, LMNTD2, RHD, STMP1, LCE1E, DEMA1, TPRG1, MMUT, AS3MT, DNTTIP1, ZNF79, GNAL, LOC102723996
